Source: Rummagene, which extracts columns of genes from supplementary tables. Genes are given as human symbols even where the study used another organism, and not in the table's order.

Genes (9): CHML CHRM3 EXO1 FH FMN2 GREM2 KMO OPN3 RGS7
Column: nihms118482.nxml--Gene_Symbol
Caption: susceptibility, oxidative stress/mitochondrial function, or neuronal processes or due to their tissue expression patterns (**Table 3**)  Potential Functional Candidate Genes in the ~7 Mb region on chromosome 1q43CHRM3FMN2PRDCRGS7FHKMOOPN3CHMLEXO1

Paper: PMC2765552
